Source: Rummagene, which extracts columns of genes from supplementary tables. Genes are given as human symbols even where the study used another organism, and not in the table's order.

Genes (42): CDC123, AKAP13, VCL, PRKAR1A, RASSF4, MYH10, PDCD10, BCR, TNIP1, FRMD4A, ANKRD26, UEVLD, KIAA1217, PCM1, TBC1D32, ACBD5, EPHA5, HOOK3, MYH13, DLG5, RET, FKBP15, KIF5B, MYO5A, GEMIN5, TFG, SNRNP70, TRIM33, ZNF485, WAC, RUFY2, TRIM24, RRBP1, SQSTM1, PICALM, MYO5C, CLIP2, CUX1, RASGEF1A, SPECC1L, KIF13A, PPFIBP2
Column: genes-11-00424.nxml--Features_of_the_5_-Terminal_Fusion_Partner
Caption: This review addresses, in particular, the role of RET gene fusions in cancer. **Table 1**  RET (REarranged during Transfection) gene fusions in human neoplasmsAlternative NameACBD5AFAP1L2 (XB130)AKAP13ANKRD26BCRCDC123CCDC6 (H4)CLIP2CUX1DLG5EPHA5ERC1 (ELKS)KIAA1217ETV6 (TEL)FGFR1OP (FOP)FKBP15FRMD4AGEMIN5GOLGA5 (RFG5)HOOK3KHDRBS1 (Sam68)KIAA1468 (RELCH)KIF13AKIF5BKTN1 (RFG8)MYH10MYH13MYO5AMYO5CNCOA4 (RFG, ELE1, ARA70)PCM1PDCD10PICALMPPFIBP2PRKAR1ARASGEF1ARASSF4RETRRBP1RUFY2SNRNP70SPECC1LSQSTM1TBC1D32TBL1XRTFGTNIP1TRIM24TRIM27 (RFP)TRIM33UEVLDVCLWACZNF485

Paper: PMC7230609
